Paper: PMC1312313
Gene lists read by software from the paper's tables and supplementary files (Rummagene). Names were converted to human gene symbols, whatever the organism studied; row order is not kept.

Column: 1471-2164-6-151.nxml--Symbol
Caption: by searching TRANSFAC [51] and PubMed[52]. Sixteen NO•-regulated genes contain apparent E2F sites (Table **3A**)  Specific promoter elements associated with NO•-regulated cell cycle genesSymbolJUNCDKN1ACDC6CCNE1UNGE2F1c-MybCCNA1 bTOP2AbTOP2A bCDC2 bMKI67CENPA bCDC25BTTKPLK bCENPE
Genes (30): BMI1, BTG1, CCNA1, CCNB1, CCNE1, CCNF, CDC20, CDC25B, CDC6, CENPA, CENPE, CENPF, DUSP4, E2F1, GFI1, HMMR, JUN, KIF22, KIF2C, KIFC1, KPNA2, LMNB1, MKI67, NCAPH, PLK1, TOP2A, TROAP, TTK, UBE2C, UNG

Column: 1471-2164-6-151.nxml--Unnamed_1
Genes (5): CCNA1, CCNB1, CENPA, PLK1, TOP2A
